Paper: PMC4771175 (part 15 of 21)
Source: Rummagene, which extracts columns of genes from supplementary tables. Genes are given as human symbols even where the study used another organism, and not in the table's order.

Column: pcbi.1004765.s016.xlsx-A_Reactome_gene_lists-Unnamed_246
Genes (65): C5, CLEC2D, DMAC2L, ENPEP, FDFT1, FGF10, FGF8, FURIN, GRPR, H2AB1, HLA-DQB2, ITGB2, KIT, KL, KSR2, LCN9, LPAR1, MCM8, NPFF, NRG2, NUMA1, NUP107, NUP153, NUP62, OR51G1, PENK, PLCG1, PRKACB, PSMA5, PSMB3, PSMB8, PSMB9, PSMD11, PSMD14, PSMD2, PSMD4, PSMD5, PSMD7, PSMD8, PSMF1, PTEN, RAP1B, RAPGEF1, RAPGEF2, RASAL2, RPL35A, RPS27A, RRAGC, RRAGD, SCFD1, SDC4, SHC3, SLC37A4, SLC9A1, SPC24, SPTA1, SRY, STAT5B, TDP1, TWNK, UBC, UBE2Q2, VPS4B, YWHAB, ZKSCAN4

Column: pcbi.1004765.s016.xlsx-A_Reactome_gene_lists-Unnamed_247
Genes (62): AUH, C5AR1, CLEC4A, ERN1, FDPS, FGF16, FGF9, FYN, H2AX, HCAR1, HLA-DRA, ITGB3, KITLG, KLB, LAMTOR2, LPAR2, MAGT1, MCPH1, NPFFR1, NRG3, NUP107, NUP133, NUP155, NUP85, OR51G2, PF4, PKD1, PLCG2, PRKACG, PSMA6, PSMB4, PSMB9, PSMC1, PSMD12, PSMD2, PSMD3, PSMD5, PSMD6, PSMD8, PSMD9, PTK2, RAPGEF2, RASA1, RASAL3, RPL36, RRAGD, SCGB3A2, SERPINE1, SHC1, SLC5A1, SLC9A2, SOS1, SPC25, SPTAN1, STRA6, TCF4, TDP2, UBE2R2, VAV1, VTA1, YWHAE, ZKSCAN5

Column: pcbi.1004765.s016.xlsx-A_Reactome_gene_lists-Unnamed_248
Genes (61): AWAT1, C5AR2, CLEC4C, ERO1A, FDX1, FGF17, FGFR1, GATA6, H2AZ1, HCAR2, HLA-DRB1, ITPK1, KL, KRAS, LAMTOR3, LPAR3, MCOLN1, MDC1, NPFFR2, NRG4, NUP133, NUP160, NUP88, PKD2, PMCH, PPP2CA, PRKCA, PSMA7, PSMB5, PSMC1, PSMC2, PSMD13, PSMD3, PSMD4, PSMD6, PSMD7, PSMD9, PSME1, PTK2B, PTPN11, RASA1, RASA2, RASGEF1A, RPL36A, SEC13, SERPINH1, SHC1, SHC2, SLC5A2, SLC9A3, SPDL1, SPRED1, SPTB, SYVN1, TCF7, TFPT, UBE2S, VCL, YIPF6, YWHAG, ZKSCAN7

Column: pcbi.1004765.s016.xlsx-A_Reactome_gene_lists-Unnamed_249
Genes (62): AZIN1, CAB39, CLEC4D, ERO1B, FDX2, FGF18, FGFR2, GCK, H2BC12L, HCAR3, HLA-DRB3, ITPR1, KLB, KSR1, LAT, LPAR4, MCOLN2, MDM2, NPS, NTRK1, NUP153, NUP188, NUP37, NUP93, OR51I1, PLK1, PNOC, PPP2CB, PRKCB, PSMA8, PSMB6, PSMC2, PSMC3, PSMD14, PSMD4, PSMD5, PSMD7, PSMD8, PSME1, PSME2, PTPRA, RASA2, RASA3, RASGRF1, RPL37, SEC16A, SHC2, SHC3, SLC5A3, SLC9A4, SPARC, SPRED2, SPTBN1, STAG1, TBL1X, TCF7L1, TIMELESS, UBE2U, VWF, YKT6, YWHAH, ZKSCAN8

Column: pcbi.1004765.s016.xlsx-A_Reactome_gene_lists-Unnamed_250
Genes (63): AZIN2, CAB39L, CLEC4E, ETF1, FDXR, FGF19, FGFR3, GDF1, H3-3A, HCRT, HLA-DRB4, ITPR2, KPNA1, KSR2, LCK, LPAR5, MCOLN3, MIS12, NPSR1, NTRK2, NUP155, NUP205, NUP43, NUP98, OR51I2, PLK4, POMC, PPP2R1A, PRKCG, PSMB1, PSMB7, PSMC3, PSMC4, PSMD2, PSMD5, PSMD6, PSMD8, PSMD9, PSME2, PSME3, PXN, RAF1, RASA3, RASA4, RASGRF2, RPL37A, SEC16B, SHC3, SLC5A4, SLC9A5, SOS1, SPP1, SPRED3, SPTBN2, STAG2, TBL1XR1, TCF7L2, TIPIN, UBE2V1, WDR83, YWHAB, YWHAQ, ZNF10

Column: pcbi.1004765.s016.xlsx-A_Reactome_gene_lists-Unnamed_251
Genes (62): B3GALT6, CALCA, CLEC5A, EXOC1, FGF2, FGFR4, FHL2, GDNF, HARS1, HCRTR1, HLA-DRB5, ITPR3, KPNA2, L1CAM, LGALS9, LPAR6, MIP, MIS18A, NRAS, NUP160, NUP210, NUP58, NUP85, OBSCN, POLG2, PPBP, PPP2R1B, PSMB10, PSMB8, PSMC4, PSMC5, PSMD3, PSMD6, PSMD7, PSMD9, PSME1, PSME3, PSME4, RAB3A, RAC1, RAP1A, RASA4, RASAL1, RASGRP1, RPL38, SEC22A, SLC5A9, SLC9A6, SOS1, SPRED1, SPTA1, SPTBN4, TAOK1, TCF7L2, TERT, TGFB1, TOP3A, UBE2V2, YES1, YWHAE, YWHAZ, ZNF100

Column: pcbi.1004765.s016.xlsx-A_Reactome_gene_lists-Unnamed_252
Genes (62): B3GAT1, CALCB, CLEC6A, EXOC2, FGF20, FGG, FIG4, GFRA1, HARS2, HCRTR2, HLA-E, JAK1, KPNA3, LAMA1, LTA, LTB4R, MIS18BP1, MMGT1, NRG1, NUP188, NUP214, NUP42, NUP98, OMG, OR51L1, POLRMT, PPP2R5A, PPY, PSMB11, PSMB9, PSMC5, PSMC6, PSMD4, PSMD7, PSMD8, PSME1, PSME2, PSME4, PSMF1, RAF1, RAP1B, RASAL1, RASAL2, RASGRP3, RPL39, SEC22B, SLC9A1, SLC9A7, SPRED1, SPRED2, SPTAN1, SPTBN5, TGFB1, TGFB2, TLE1, TMPO, TOPBP1, UBE2W, YWHAB, YWHAG, ZNF101, ZW10

Column: pcbi.1004765.s016.xlsx-A_Reactome_gene_lists-Unnamed_253
Genes (63): B3GAT2, CALCR, CLEC7A, EXOC3, FGF22, FN1, G0S2, GFRA2, HDAC1, HEBP1, HLA-F, JAK2, KPNA4, LAMB1, LTB, LTB4R2, MLH1, MRS2, NRG2, NUP205, NUP35, OBSCN, OR51M1, OS9, PAQR3, PPARA, PPP2R5B, PRLH, PSMB2, PSMC1, PSMC6, PSMD1, PSMD5, PSMD8, PSMD9, PSME2, PSME3, PSMF1, PTK2, RAP1A, RAPGEF2, RASAL2, RASAL3, RASGRF1, RASGRP4, RPL3L, SEC22C, SLC9A8, SORD, SPRED2, SPRED3, SPTB, SRC, TGFB3, TGFBR1, TLE2, TP53, TPR, UBE2Z, YWHAH, YWHAZ, ZNF112, ZWILCH

Column: pcbi.1004765.s016.xlsx-A_Reactome_gene_lists-Unnamed_254
Genes (62): B3GAT3, CALCRL, CLTA, EXOC4, FGF23, FPR1, GALC, GFRA4, HDAC2, HLA-G, HRH1, JAK3, KPNA5, LAMC1, LTBR, MC1R, MLH3, MYO5B, NRG3, NUP210, NUP37, OCRL, OR51Q1, PARP1, PCSK5, PPARGC1A, PPP2R5C, PRLHR, PSMB3, PSMC2, PSMD1, PSMD10, PSMD6, PSMD9, PSME1, PSME3, PSME4, PTEN, PTK2B, RAP1B, RASA1, RASAL3, RASGEF1A, RASGRF2, RBX1, RPL4, SEC23A, SLC9A9, SPRED3, SPTA1, SPTBN1, ST3GAL1, ST8SIA2, TGFBR2, THBS1, TLE3, TP53BP1, UBA52, UBE3A, YWHAQ, ZNF114, ZWINT

Column: pcbi.1004765.s016.xlsx-A_Reactome_gene_lists-Unnamed_255
Genes (59): B3GNT2, CALM1, CLTC, EXOC5, FGF3, FPR2, GBA1, GIT1, HELZ2, HRH2, JAM2, KPNA7, LAMTOR2, LYN, MC2R, MNAT1, NRG4, NUP214, NUP43, OPHN1, OR51S1, PCGF2, PCSK6, PPARGC1B, PPP2R5D, PROK1, PSMB4, PSMC3, PSMD10, PSMD11, PSMD7, PSME1, PSME2, PSME4, PSMF1, PTK2, PTPRA, RAPGEF2, RASA2, RASGEF1A, RASGRF1, RIMS1, RPL41, RPS27A, SEC23IP, SLCO1A2, SPTA1, SPTAN1, SPTBN2, ST3GAL2, ST8SIA4, TIMP1, TLE4, TNKS, TRIM25, UBB, UBE3B, YWHAZ, ZNF12

Column: pcbi.1004765.s016.xlsx-A_Reactome_gene_lists-Unnamed_256
Genes (60): B3GNT3, CAMK2A, CNKSR1, EXOC6, FGF4, FPR3, GBA2, GPC1, HENMT1, HRAS, HRH3, JAM3, KPNB1, LAMTOR3, MAP2K1, MC3R, MND1, NALCN, NTS, NUP35, NUP50, OR51T1, PAFAH1B1, PDE1A, PDIA3, PPP2R1A, PPP2R5E, PROK2, PSMB5, PSMC4, PSMD11, PSMD12, PSMD8, PSME2, PSME3, PSMF1, PTEN, PTPN11, PXN, RASA1, RASA3, RASGRF1, RASGRF2, RPL5, RPS6KA1, SEC24A, SHC1, SLCO1B1, SPTAN1, SPTB, SPTBN4, ST3GAL3, SYNGAP1, TIMP2, TMED5, TNKS2, UBA52, UBC, UBE3C, ZNF124

Column: pcbi.1004765.s016.xlsx-A_Reactome_gene_lists-Unnamed_257
Genes (60): B3GNT4, CAMK2B, CNKSR2, EXOC7, FGF5, FRS2, GBA3, GRB2, HIPK1, HRH4, HSPA5, JMJD1C, KRAS, LAT, MAP2K2, MC4R, MRE11, NEDD4L, NTSR1, NUP37, NUP54, OR51V1, PAK1, PDE1B, PGAP1, PPP3CA, PPRC1, PROKR1, PSMB6, PSMC5, PSMD12, PSMD13, PSMD9, PSME3, PSME4, PTEN, PTK2, PTPRA, RAC1, RASA2, RASA4, RASGRF2, RASGRP1, RPL6, RPS6KA2, SEC24B, SHC2, SLCO1B3, SPTB, SPTBN1, SPTBN5, ST3GAL4, TEK, TLL1, TNKS, TRAT1, UBA7, UBE2C, UBE4A, ZNF133

Column: pcbi.1004765.s016.xlsx-A_Reactome_gene_lists-Unnamed_258
Genes (59): B3GNT7, CAMK2D, CNPY3, EXOC8, FGF6, FRS3, GC, GRIN1, HIPK2, HTR1A, HUWE1, KCNMA1, KREMEN1, LIMK1, MAP2K4, MC5R, MSH4, NIPA1, NTSR2, NUP43, NUP62, OR52A1, PAK2, PDE1C, PGM3, PPP3CB, PRKAA2, PROKR2, PSMB7, PSMC6, PSMD13, PSMD14, PSME1, PSME4, PSMF1, PTK2, PTPN11, RAF1, RASA3, RASAL1, RASGRP1, RASGRP3, RPL7, RPS6KA3, SEC24C, SHC3, SLCO1C1, SPTBN1, SPTBN2, SRC, ST3GAL6, TLL2, TLN1, TNKS2, TRIM24, UBB, UBE2D1, UBOX5, ZNF135

Column: pcbi.1004765.s016.xlsx-A_Reactome_gene_lists-Unnamed_259
Genes (58): B4GALT1, CAMK2G, CR1, EXOSC1, FGF7, FSHB, GGPS1, GRIN2A, H2AC4, HTR1B, ICAM1, KCNMB1, KREMEN2, LIMK2, MAP2K6, MCHR1, MSH5, NIPA2, NUP50, NUP85, OPN4, PAK3, PDGFA, PHC1, PPP3R1, PRKAB1, PSAP, PSMB8, PSMD1, PSMD14, PSMD2, PSME2, PSMF1, PTEN, PTPN11, PTPRA, RAP1A, RASA4, RASAL2, RASGRP3, RASGRP4, RPL7A, RPS6KA6, SEC24D, SLCO2A1, SOS1, SPTBN2, SPTBN4, STAB2, STK11, TNC, TNRC6A, TSC2, UBA52, UBC, UBE2E1, UBR1, ZNF136

Column: pcbi.1004765.s016.xlsx-A_Reactome_gene_lists-Unnamed_260
Genes (59): B4GALT2, CAMK4, CRCP, EXOSC2, FGF8, FSHR, GGT1, GRIN2B, H2AC6, HTR1D, ICAM2, KCNMB2, LCK, LYN, MAP3K11, MCHR2, MYBL2, NIPAL1, NUP54, NUP88, OR52A5, OXT, PDGFB, PDPK1, PHC2, PPP5C, PRKAB2, PSMB9, PSMD10, PSMD2, PSMD3, PSME3, PTAFR, PTEN, PTK2, PTPRA, RAF1, RAP1B, RASAL1, RASAL3, RASGRP4, RBX1, RPL8, RRAS, SEC31A, SLCO2B1, SPRED1, SPTBN4, SPTBN5, STRADA, TALDO1, TNN, TNRC6B, TTR, UBB, UBE2B, UBR2, USO1, ZNF138

Column: pcbi.1004765.s016.xlsx-A_Reactome_gene_lists-Unnamed_261
Genes (59): B4GALT3, CREB1, EXOSC3, FGF9, FYN, GGT5, GRIN2C, H2AC7, HTR1E, ICAM3, KCNMB3, KNL1, LIG1, MAP2K1, MAP3K14, MLN, MYC, NIPAL2, NUP62, NUP93, OR52B2, OXTR, PDGFRA, PFN1, PHC3, PRKACA, PRKCQ, PSMC1, PSMD11, PSMD3, PSMD4, PSME4, PTGDR, PTK2, PTPN11, RAF1, RAP1A, RAPGEF2, RASAL2, RASGEF1A, RBX1, RHEB, RPL9, SERPINA1, SLC17A7, SLCO3A1, SPRED2, SPTBN5, SRC, STRADB, TKT, TNR, TNRC6C, UBA52, UBC, UBE2I, UBR4, VRK1, ZNF14

Column: pcbi.1004765.s016.xlsx-A_Reactome_gene_lists-Unnamed_262
Genes (60): B4GALT4, CASP10, CREBBP, EXOSC4, FGFR1, FZD1, GK, GRIN2D, H2AC14, HTR1F, ICAM4, KCNMB4, LIG4, MAP2K2, MAP3K3, MLNR, NBN, NIPAL3, NUP85, NUP98, OR52B4, P2RY1, PDGFRB, PFN2, PIAS1, PRKAG1, PSMA1, PSMC2, PSMD12, PSMD4, PSMD5, PSMF1, PTGDR2, PTPN11, PTPRA, RAP1A, RAP1B, RASA1, RASAL3, RASGRF1, RELA, RICTOR, RPLP0, RPS27A, SFN, SLC18A2, SLCO4A1, SPRED3, SRC, STK11, SYNGAP1, TNXB, TPI1, TRRAP, UBB, UBE2L6, UFL1, VCL, VRK2, ZNF140

Column: pcbi.1004765.s016.xlsx-A_Reactome_gene_lists-Unnamed_263
Genes (60): B4GALT5, CASP2, CRK, EXOSC5, FGFR2, FZD10, GK2, GSC, H2BC1, HTR2A, ICOS, KDM1A, LRP5, MAP3K11, MAP3K7, NCAPD2, NIPAL4, NUP58, NUP88, OR52B6, P2RY10, PDPK1, PIAS2, PIK3R2, PRKAG2, PSMA2, PSMC3, PSMD13, PSMD5, PSMD6, PTEN, PTGER1, PTPRA, RAF1, RAP1B, RAPGEF2, RASA2, RASGEF1A, RASGRF2, RIPK2, RPLP1, RPS27A, RPS6, SH3D19, SLC18A3, SLCO4C1, SPTA1, STK11, STRADA, SYNGAP1, TEK, TPR, TPSAB1, UBA52, UBC, UBE2N, VHL, VWF, WAPL, ZNF141

Column: pcbi.1004765.s016.xlsx-A_Reactome_gene_lists-Unnamed_264
Genes (61): B4GALT6, CASP3, CRKL, DCAF1, EXOSC6, FGFR3, FZD2, GK3, GSK3B, H2BC3, HTR2B, ICOSLG, KIF11, LRP6, MAP3K8, MAPK1, MTNR1A, NCAPD3, NUP107, NUP42, NUP93, OR52D1, P2RY11, PEA15, PIAS4, PKN1, PRKAG3, PSMA3, PSMC4, PSMD14, PSMD6, PSMD7, PTGER2, PTK2, RAF1, RAP1A, RAPGEF2, RASA1, RASA3, RASGRF1, RASGRP1, RPLP2, RPS27A, RPS6KB1, RPS6KB2, SH3GL2, SLC1A1, SPTAN1, STRADA, STRADB, TEK, THEM4, TPR, TRAPPC4, TREH, UBB, UBE2T, VAV1, WDR83, XPO1, ZNF154

Column: pcbi.1004765.s016.xlsx-A_Reactome_gene_lists-Unnamed_265
Genes (58): B4GALT7, CASP8, CRP, EXOSC7, FGFR4, FZD3, GLA, HBEGF, HTR2C, IFI30, KIF15, LRRFIP1, MAPK1, MAPK3, MTNR1B, NCAPG, NUP133, NUP98, OR52E1, P2RY2, P4HB, PEBP1, PIGA, PKN2, PRKAR2B, PSMA4, PSMC5, PSMD2, PSMD7, PSMD8, PTGER3, PTPN11, RAP1A, RAP1B, RASA1, RASA2, RASA4, RASGRF2, RASGRP3, RPS10, RPTOR, SH2B2, SHC1, SLC1A2, SLC2A4, SPTB, STRADB, SYNGAP1, TLN1, TTR, UBA52, UBC, UBE2V2, VCP, WSB1, YWHAB, ZNF155, ZW10

Column: pcbi.1004765.s016.xlsx-A_Reactome_gene_lists-Unnamed_266
Genes (59): B4GAT1, CASP9, CRTAM, EXOSC8, FGG, FZD4, GLB1, H2BC5, HDAC3, HTR4, IFITM1, KIF18A, LTF, MAPK3, MARK3, NCAPG2, NMB, NUP153, NUP58, OR52E2, P2RY6, PHB1, PHC1, PIGB, PKN3, PSMA5, PSMC6, PSMD3, PSMD8, PSMD9, PTCD3, PTGER4, PTPRA, RAP1B, RAPGEF2, RASA2, RASA3, RASAL1, RASGRP1, RASGRP4, RPS11, RRAGA, SH2B3, SHC2, SLC1A3, SNAP23, SPTBN1, SYNGAP1, TEK, TLR9, TNRC6A, UBB, UFD1, USP34, VCAM1, WNT3A, WWP1, ZNF157, ZWILCH

Column: pcbi.1004765.s016.xlsx-A_Reactome_gene_lists-Unnamed_267
Genes (59): BAAT, CASR, CSF2, EXOSC9, FGR, FZD5, GLB1L, H2BC9, HELZ2, HTR5A, KIF20A, LUM, MARK3, MET, NCAPH, NMBR, NUP155, NUP42, OR52E4, PAQR3, PHC2, PHLPP1, PIGC, PLEKHG2, PSMA6, PSMD1, PSMD4, PSMD9, PSME1, PTGFR, RAB11A, RAC1, RAPGEF1, RAPGEF2, RASA1, RASA3, RASA4, RASAL2, RASGRP3, RBX1, RPS12, RRAGB, SHC1, SHC3, SLC1A6, SNAPIN, SPTBN2, TEK, THEM4, TNRC6B, TRIB3, UBC, UIMC1, USP8, VCAN, ZBTB16, ZFYVE9, ZNF160, ZWINT

Column: pcbi.1004765.s016.xlsx-A_Reactome_gene_lists-Unnamed_268
Genes (57): BBOX1, CAV1, CSF2RA, EXTL3, FN1, FZD6, GLIPR1, H2BC11, HES1, HTR6, KIF22, LY96, MID1, MMP2, NCAPH2, NMS, NUP160, ODF2, OR52E5, PDGFA, PHC3, PHLPP2, PIGF, PLEKHG5, PSMA7, PSMD10, PSMD5, PSME1, PSME2, PTGIR, RAB11FIP3, RAF1, RAPGEF2, RASA1, RASA2, RASA4, RASAL1, RASAL3, RASGRP4, RICTOR, RPS13, RRAGC, SHC2, SKP1, SLC1A7, SNF8, SPTBN4, THEM4, TLN1, TNRC6C, TSC1, UGP2, UNG, VANGL2, VTN, ZMYM2, ZNF169

Column: pcbi.1004765.s016.xlsx-A_Reactome_gene_lists-Unnamed_269
Genes (55): BCAN, CBL, CSF2RB, F10, FOS, FZD7, GLTP, H2BC12, HJV, HTR7, IGH, KIF23, MMP9, MT2A, NDC80, NMU, NUP188, OFD1, OR52E6, PDGFB, PIGG, PIK3C3, PIK3CA, PLK1, PSMA8, PSMD11, PSMD6, PSME2, PSME3, PYY, RAB3IP, RAP1A, RASA1, RASA2, RASA3, RASAL1, RASAL2, RASGEF1A, RBX1, RPS14, RPS27A, RRAGD, SHC3, SLC22A1, SNX2, SOCS3, SPTBN5, TLN1, TLR9, TSC2, TYK2, USP1, UST, VPS26A, ZNF17

Column: pcbi.1004765.s016.xlsx-A_Reactome_gene_lists-Unnamed_270
Genes (54): BCAT1, CBY1, CSH1, F2, FOXO1, FZD8, GM2A, H2BC13, HHEX, IAPP, KIF26A, MAML1, MSN, MX1, NDE1, NMUR1, NUP205, OPTN, OR52E8, PDGFRA, PIGH, PIK3CB, PIK3R4, PMF1, PSMB1, PSMD12, PSMD7, PSME3, PSME4, QRFP, RAB8A, RAP1B, RASA2, RASA3, RASA4, RASAL2, RASAL3, RASGRF1, RHOA, RPS15, RPS6KB2, SHC1, SLC22A2, SNX5, SOCS1, SOS1, SRC, TLR9, TRIB3, UBA52, USP10, VCAN, VPS29, ZNF175

Column: pcbi.1004765.s016.xlsx-A_Reactome_gene_lists-Unnamed_271
Genes (54): BCAT2, CCDC88C, CSK, F5, FOXO3, FZD9, GNPAT, H2BC14, HIF3A, IL2, KIF2A, MAML2, MX2, MYH10, NDEL1, NMUR2, NUP210, OR52H1, ORC1, PDGFRB, PIGK, PIK3CD, POM121, PPP1CB, PSMB10, PSMD13, PSMD8, PSME4, PSMF1, QRFPR, RAPGEF2, RASA3, RASA4, RASAL1, RASAL3, RASGEF1A, RASGRF2, RHO, RICTOR, RPS15A, S100B, SHC2, SLC32A1, SNX9, SOCS6, SPRED1, SYK, TRIB3, TSC1, UBB, USP43, VPS35, XYLB, ZNF18

Column: pcbi.1004765.s016.xlsx-A_Reactome_gene_lists-Unnamed_272
Genes (53): BCHE, CCK, CTLA4, F7, FOXO4, GAB2, GPAM, H2BC15, HNF1A, IL2RA, KIF2B, MAML3, MYD88, MYH11, NEDD1, NPB, NUP214, OR52I1, ORC2, PEA15, PIGL, PIK3R1, POT1, PPP1CC, PSMB11, PSMD14, PSMD9, PSMF1, PTEN, RASA1, RASA4, RASAL1, RASAL2, RASGEF1A, RASGRF1, RASGRP1, RGR, ROCK1, RP2, RPS16, SH2B1, SHC3, SLC38A1, SORT1, SOS1, SPRED2, SYNGAP1, TSC1, TSC2, UBC, USP45, WIF1, ZNF180

Column: pcbi.1004765.s016.xlsx-A_Reactome_gene_lists-Unnamed_273
Genes (53): BCKDHA, CCKAR, CTNNB1, F8, FRS2, GABBR1, GPAT2, H2BC17, HNF1B, IL2RB, KIF2C, MAMLD1, MYH14, NCAM1, NEK2, NPBWR1, NUP35, OR52I2, ORC3, PEBP1, PIGM, PIK3R2, PPP1R12A, PRDX1, PSMB2, PSMD2, PSME1, PTEN, PTK2, RASA2, RASAL1, RASAL2, RASAL3, RASGRF1, RASGRF2, RASGRP3, RHO, ROCK2, RPGRIP1L, RPS17, SHC1, SLC38A2, SOS1, SPARC, SPRED1, SPRED3, TEK, TSC2, UBA52, USP7, VCL, WLS, ZNF184

Column: pcbi.1004765.s016.xlsx-A_Reactome_gene_lists-Unnamed_274
Genes (53): BCKDHB, CCKBR, CTSA, F9, FRS3, GABBR2, GPCPD1, H3C1, HNF4A, IL2RG, KIF3A, MAP2K1, MYH9, NEDD4, NEK6, NPBWR2, NUP37, OR52J3, ORC4, PHB1, PIGN, PIK3R3, PPP1R12B, PRDX2, PSMB3, PSMD3, PSME2, PTK2, PTPN11, RASA3, RASAL2, RASAL3, RASGEF1A, RASGRF2, RASGRP1, RASGRP4, RLN2, RPS18, RPS27A, RXRA, SHC2, SLC5A7, SPRED1, SPRED2, SPTA1, SRC, TLN1, UBA52, UBB, UVSSA, VWF, WNT1, ZNF189

Column: pcbi.1004765.s016.xlsx-A_Reactome_gene_lists-Unnamed_275
Genes (53): BCKDK, CCL11, CTSB, FAU, FYN, GAL, GPD1, H4C1, HNF4G, IL3, KIF3B, MAP2K2, MYL12A, NEFL, NEK7, NPFF, NUP43, OR52K1, ORC5, PIGO, PIK3CA, PLCG1, PPP1R14A, PRDX3, PSMB4, PSMD4, PSME3, PTPN11, PTPRA, RASA4, RASAL3, RASGEF1A, RASGRF1, RASGRP1, RASGRP3, RBX1, RLN3, RPS19, SCLT1, SH2D2A, SHC3, SLC6A1, SPRED2, SPRED3, SPTAN1, STAB1, UBA52, UBB, UBC, VCP, WDR83, WNT10A, ZNF19

Column: pcbi.1004765.s016.xlsx-A_Reactome_gene_lists-Unnamed_276
Genes (55): BDH1, CCL16, CTSC, FBXL3, GAB1, GALR1, GPD1L, H2AC18, HRAS, IL3RA, KIF3C, MAP2K3, MYL12B, NEK9, NF1, NPFFR1, NSD2, NUP50, OR52K2, ORC6, PIGP, PIK3R1, PLEKHG2, PPP2CA, PRDX5, PSMB5, PSMD5, PSME4, PTPRA, PTPRK, RASAL1, RASGEF1A, RASGRF1, RASGRF2, RASGRP3, RASGRP4, RHOA, RICTOR, RPS2, RRH, SDCCAG8, SHB, SKP1, SLC6A11, SPRED3, SPTA1, SPTB, STAB2, UBB, UBC, VCL, WNT10B, XPO1, YWHAB, ZNF195

Column: pcbi.1004765.s016.xlsx-A_Reactome_gene_lists-Unnamed_277
Genes (53): BDH2, CCL17, CTSD, FBXL5, GAB2, GALR2, GPD2, H2AC20, HSP90AA1, IL5, KIF4A, MAP2K4, MYL6, NFKB1, NHP2, NPFFR2, NUP54, OR52L1, PAFAH1B1, PIGQ, PIK3R2, PLEKHG5, PPP2CB, PRDX6, PSMB6, PSMD6, PSMF1, PXN, RAC1, RASAL2, RASGRF1, RASGRF2, RASGRP1, RASGRP4, RBX1, RICTOR, RPS20, RPS27A, RXFP1, SHC1, SLC6A12, SOS1, SPTA1, SPTAN1, SPTBN1, STAM, UBC, VCL, VWF, WNT11, WRN, YWHAB, ZNF197

Column: pcbi.1004765.s016.xlsx-A_Reactome_gene_lists-Unnamed_278
Genes (51): BGN, CCL19, CTSE, FBXO4, GALR3, GPX1, GRAP2, H2BC21, HSP90AB1, IL5RA, KIF4B, MAP2K6, MYL9, NFKB2, NINL, NPS, NUP62, PCM1, PIGS, PIK3R3, PPP2CA, PPP2R1A, PRKAA1, PSMB7, PSMD7, PTEN, RAF1, RASAL3, RASGRF2, RASGRP1, RASGRP3, RBX1, RICTOR, ROCK1, RPS21, RPS6KB2, RXFP2, SFI1, SHC2, SLC6A13, SPRED1, SPTAN1, SPTB, SPTBN2, STAM2, VAV1, VWF, WDR83, WNT16, XAB2, ZNF2

Column: pcbi.1004765.s016.xlsx-A_Reactome_gene_lists-Unnamed_279
Genes (52): BHMT, CCL2, CTSF, FBXO6, GAST, GPX2, GRB2, H3C15, HSPA8, INSL3, KIF5A, MAP2K7, MYO10, NIPBL, NOD1, NPSR1, NUP85, OR52M1, PCNA, PIGT, PLCB1, PPP2CB, PPP2R1B, PRKAA2, PSMB8, PSMD8, PTK2, RAP1A, RASGEF1A, RASGRP1, RASGRP3, RASGRP4, RICTOR, ROCK2, RPS23, RPS27A, RXFP3, SHC1, SHC3, SIRT3, SLC6A3, SPRED2, SPTB, SPTBN1, SPTBN4, STX4, VAV2, WDR83, WNT2, XPA, YWHAB, ZNF20

Column: pcbi.1004765.s016.xlsx-A_Reactome_gene_lists-Unnamed_280
Genes (51): BHMT2, CCL20, CTSH, FBXW10, GCG, GPX4, GRIN1, H2BC26, IAPP, IGL, INSL5, KIF5B, MAPKAP1, NCAM1, NOD2, NPM1, NPW, NUP88, OR52N1, PCNT, PIGU, PLCB2, PPP2R1A, PPP2R5A, PRKAB1, PSMB9, PSMD9, PTPN11, RAP1B, RASGRF1, RASGRP3, RASGRP4, RBX1, RPS24, RPS27A, RPS6KB2, RXFP4, SHC2, SMARCD3, SNAP25, SOS1, SPRED3, SPTBN1, SPTBN2, SPTBN5, STX5, VAV3, WNT2B, XPC, YWHAB, ZNF200

Column: pcbi.1004765.s016.xlsx-A_Reactome_gene_lists-Unnamed_281
Genes (50): BLVRA, CCL21, CTSK, FBXW2, GCGR, GRHL1, GRIN2A, IL17RD, ITPR1, KIF5C, MC2R, NCAN, NPY, NRAS, NSL1, NUP93, OR52N2, PDS5A, PIGV, PLCB3, PPP2R1B, PPP2R5B, PRKAB2, PSMC1, PSME1, PTPRA, RAPGEF2, RASGRF2, RASGRP4, RBX1, RICTOR, RPS25, RPS6KB2, S1PR1, SH2D2A, SHC1, SHC3, SMO, SPHK1, SPTA1, SPTBN2, SPTBN4, SQSTM1, STX1A, STXBP3, VCL, WNT3, XRCC1, ZNF202, ZNF875

Column: pcbi.1004765.s016.xlsx-A_Reactome_gene_lists-Unnamed_282
Genes (51): BLVRB, CCL22, CTSL, FBXW4, GHRH, GRIN2B, HACD1, HNF4A, IGLL5, IL2, ITPR2, KIF9, MCCC1, NCK1, NPY1R, NRG1, NUDC, NUP98, OR52N4, PDS5B, PIGW, PLCB4, PPP2R5A, PPP2R5C, PRKAG1, PSMC2, PSME2, RAF1, RASA1, RASGRP1, RBX1, RICTOR, RPS26, RPS27A, S1PR2, SHB, SHC1, SHC2, SOS1, SPRED1, SPTAN1, SPTBN4, SPTBN5, SRC, SSBP1, STXBP1, TBC1D1, VWF, WNT3A, XRCC2, ZNF205

Column: pcbi.1004765.s016.xlsx-A_Reactome_gene_lists-Unnamed_283
Genes (51): BMP1, CCL23, CTSO, FBXW5, GHRHR, GRIN2C, HACD2, HNF4G, IL2RA, ITPR3, KIFAP3, MCCC2, NCK2, NPY2R, NRG2, NUF2, NUP58, OR52N5, PHF8, PIGX, PMCH, PPP2R5B, PPP2R5D, PRKAG2, PSMC3, PSME3, RAP1A, RASA2, RASGRP3, RICTOR, RNF41, RPS27, RPS27A, RPS6KB2, S1PR3, SHC1, SHC2, SHC3, SPRED1, SPRED2, SPTB, SPTBN5, SRC, SSNA1, STAT1, SYN1, TBC1D4, WDR83, WNT4, XRCC3, ZNF208

Column: pcbi.1004765.s016.xlsx-A_Reactome_gene_lists-Unnamed_284
Genes (49): BPNT1, CCL25, CTSS, FBXW7, GHRL, GRIN2D, HACD3, HNRNPA0, IL2RB, ITSN1, KIFC1, MDM2, NCSTN, NPY4R, NRG3, NUMA1, NUP42, OR52P1, PKMYT1, PLAUR, PPP2CA, PPP2R5C, PPP2R5E, PRKAG3, PSMC4, PSME4, RAP1B, RASA3, RASGRP4, RPS27A, RPS6KB2, S1PR4, SHC1, SHC2, SHC3, SOS1, SPRED2, SPRED3, SPTBN1, SRC, SSTR3, STAT1, STAT3, SYN2, TBC1D8B, WNT5A, XRCC4, YWHAB, ZNF211

Column: pcbi.1004765.s016.xlsx-A_Reactome_gene_lists-Unnamed_285
Genes (49): BRIP1, CCL27, CTSV, FBXW9, GHSR, GSK3A, HACD4, HNRNPA1, IL2RG, JAK1, KLC1, MIB1, NEFL, NPY5R, NRG4, NUP107, OR52R1, OSTM1, PLK1, PML, PPP2CB, PPP2R5D, PRC1, PSMC5, PSMF1, PTGES3, RAPGEF1, RASA4, RBX1, RPS28, RPS6KB2, S1PR5, SHC1, SHC2, SHC3, SOS1, SPRED1, SPRED3, SPTA1, SPTBN2, STAT3, STAT5A, STK11, SYN3, TBL1X, TFG, WNT5B, XRCC5, ZNF212

Column: pcbi.1004765.s016.xlsx-A_Reactome_gene_lists-Unnamed_286
Genes (48): BSG, CCL28, CUL1, FFAR1, GIP, GSK3B, HACL1, HNRNPA2B1, IL3, JAK2, KLC2, MIB2, NEO1, NTS, NUP133, OR52W1, PDZD11, PLK4, PMM1, PPP2R1A, PPP2R5E, PSMC6, PTEN, PTK2, RAD50, RAPGEF2, RASAL1, RICTOR, RPS29, SAA1, SHC1, SHC2, SHC3, SOS1, SPRED1, SPRED2, SPTA1, SPTAN1, SPTBN4, STAT5A, STAT5B, STRADA, SYT1, TBL1XR1, TFRC, WNT6, XRCC6, ZNF213

Column: pcbi.1004765.s016.xlsx-A_Reactome_gene_lists-Unnamed_287
Genes (48): BTD, CCL3, CUL2, FFAR4, GIPR, GZMM, HADH, HNRNPA3, IL3RA, JAK3, KLC3, MLST8, NF1, NTSR1, NUP107, NUP153, PEX19, PMF1, PMM2, PPP2R1B, PPP5C, PSMD1, PTK2, RAC1, RAE1, RASA1, RASAL2, RPS27A, RPS3, SHC2, SHC3, SOS1, SPHK1, SPRED2, SPRED3, SPTAN1, SPTB, SPTBN5, SST, STAT5B, STRADB, SYK, TCP1, TGFA, UNC13B, WNT7A, YY1, ZNF214

Column: pcbi.1004765.s016.xlsx-A_Reactome_gene_lists-Unnamed_288
Genes (46): CA1, CCL3L1, CUL3, DYNLT2, FGA, GLP1R, HADHA, HBEGF, HNRNPC, IL5, KALRN, KLC4, MMAA, NFASC, NTSR2, NUP133, NUP155, OR56A1, PEX3, POFUT2, POLA1, PPP2R5A, PRDM4, PSMD10, PTPN11, RAC2, RANBP2, RASA2, RASAL3, RPS3A, RPS6KB2, SHC3, SOS1, SPRED1, SPRED3, SPRY2, SPTB, SPTBN1, SRC, SSTR1, SYNGAP1, TGOLN2, VAMP2, WNT7B, ZBTB32, ZNF215

Column: pcbi.1004765.s016.xlsx-A_Reactome_gene_lists-Unnamed_289
Genes (47): CA12, CCL4, CUL5, DYNLT5, FKBP14, GLP2R, HADHB, HCK, HNRNPD, IL5RA, KISS1, KLKB1, MMACHC, NGEF, NUP153, NUP160, OPN1LW, OR56A3, PIP, POLA2, POM121, PPP2R5B, PRKACA, PSMD11, PTPRA, RAC3, RASA3, RASGEF1A, RB1, RPS4X, SHC1, SOS1, SPRED1, SPRED2, SPRY2, SPTA1, SPTBN1, SPTBN2, SSTR2, STAT5A, TAB1, TCIRG1, TEC, TJP1, WNT8A, ZNF221, ZNF830

Column: pcbi.1004765.s016.xlsx-A_Reactome_gene_lists-Unnamed_290
Genes (44): CA13, CCL5, CUL7, DYNLT2B, GNA11, HDAC3, HERC5, HNRNPF, INS, KISS1R, KNG1, MMADHC, NRAS, NUP155, NUP188, OPN1MW, OR56A4, PLN, POLD1, PPP2R5C, PPP6C, PRKACB, PSMD12, RACGAP1, RAF1, RASA4, RASGRF1, RB1CC1, RPS4Y1, SHC2, SPRED1, SPRED2, SPRED3, SPTA1, SPTAN1, SPTBN2, SPTBN4, SSTR3, STAT5B, TAB2, TEK, TMED10, WNT8B, ZNF222

Column: pcbi.1004765.s016.xlsx-A_Reactome_gene_lists-Unnamed_291
Genes (46): CA14, CCL7, CXADR, FKBP9, GNA12, HELZ2, HLA-B, HNRNPH1, INSM1, KNG1, KRAS, MNAT1, NRCAM, NUP160, NUP205, OPN1SW, OR56A5, POLD2, POM121, PPP2R5D, PPP6R1, PRKACG, PSMD13, RALA, RALBP1, RASAL1, RASGRF2, RBBP4, RPS5, SHC3, SPRED2, SPRED3, SPRY2, SPTA1, SPTAN1, SPTB, SPTBN4, SPTBN5, SSTR4, SYNGAP1, TAB3, TCTN1, THEM4, TMED2, WNT9A, ZNF223

Column: pcbi.1004765.s016.xlsx-A_Reactome_gene_lists-Unnamed_292
Genes (45): CA2, CCNC, CYBA, FOLR1, GNA13, HEXA, HLA-C, HNRNPH2, IQGAP1, L1CAM, LHB, NRG1, NUP188, NUP210, OPN3, OR56B1, POLD3, PPP2R5E, PPP6R3, PRKACA, PRKAR1A, PSMD14, RALB, RANBP2, RASAL2, RASGRP1, RBBP7, RPS6, SOS1, SPRED3, SPRY2, SPTA1, SPTAN1, SPTB, SPTBN1, SPTBN5, SRC, SSTR5, TAB2, TCTN2, TEC, TLN1, TPD52, WNT9B, ZNF224

Column: pcbi.1004765.s016.xlsx-A_Reactome_gene_lists-Unnamed_293
Genes (45): CA3, CCND1, CYBB, FSHB, GNA14, HEXB, HLA-E, HNRNPK, IRS1, LAMP2, LHCGR, MTOR, NRG2, NUP205, NUP214, OPN4, OR56B2, POLD4, PPP5C, PREB, PRKACB, PRKAR1B, PSMD2, RALGDS, RANGAP1, RASAL3, RASGRP3, RBX1, RPS7, SPRED1, SPTA1, SPTAN1, SPTB, SPTBN1, SPTBN2, SRC, SUCNR1, SYNGAP1, TCTN3, TEK, TLR9, TNRC6A, TPD52L1, XIAP, ZNF225

Column: pcbi.1004765.s016.xlsx-A_Reactome_gene_lists-Unnamed_294
Genes (46): CA4, CCND3, CYFIP1, FUCA1, GNA15, HMGB1, HMGCL, HNRNPL, IRS2, LAT, LPAR1, MTR, NRG3, NUP210, NUP35, OPN5, OR56B4, POLE, PRKACG, PRKAR2A, PRKCA, PRKCSH, PSMD3, RAP1A, RASGEF1A, RASGRF2, RASGRP4, RELA, RPS8, SPRED2, SPTAN1, SPTB, SPTBN1, SPTBN2, SPTBN4, SYNGAP1, TAAR1, TEK, TFAM, THEM4, TLN1, TNRC6B, TRAPPC1, TRIB3, XPO1, ZNF226

Column: pcbi.1004765.s016.xlsx-A_Reactome_gene_lists-Unnamed_295
Genes (46): CA5A, CCNT1, CYFIP2, FURIN, GNAI1, HMGCR, HNRNPM, HRAS, ITGA1, LCK, LPAR2, MTRR, NRG4, NUP214, NUP37, OPRD1, OR5A1, POLE2, PRKAR1A, PRKAR2B, PRKCD, PROC, PSMD4, RAP1B, RASGRF1, RBX1, RCC2, RHEB, RPS9, SPRED3, SPTB, SPTBN1, SPTBN2, SPTBN4, SPTBN5, TAAR2, TEK, TFB1M, THEM4, TLN1, TNIP2, TNRC6C, TRAPPC10, TSC1, YWHAZ, ZNF227

Column: pcbi.1004765.s016.xlsx-A_Reactome_gene_lists-Unnamed_296
Genes (45): CA5B, CCNT2, CYLD, FUT3, GNAI2, HMGCS1, HNRNPR, HSP90AA1, ITGA10, LCP2, LPAR3, MMUT, NRP1, NUP35, NUP43, OPRK1, OR5A2, POM121, PRKAR1B, PRKCA, PRKCE, PROS1, PSMD5, RAPGEF1, RASGRF2, RHOA, RICTOR, RING1, RPSA, SPTA1, SPTBN1, SPTBN2, SPTBN4, SPTBN5, SRC, TFB2M, THEM4, TLN1, TNRC6A, TOLLIP, TRAPPC2, TRAT1, TSC2, ZNF23, ZNRF3

Column: pcbi.1004765.s016.xlsx-A_Reactome_gene_lists-Unnamed_297
Genes (42): CA6, CCR1, DAB2IP, FUT8, GNAI3, HMGCS2, HNRNPU, HSP90AB1, ITGA2, LEFTY2, LPAR4, MYC, NRP2, NUP37, NUP50, OPRL1, PPP1CB, PRKAR2A, PRKCD, PRKCH, PROZ, PSMD6, RAPGEF2, RASGRP1, RHOB, RLN1, RPS27A, SPTAN1, SPTBN2, SPTBN4, SPTBN5, SRC, SYNGAP1, TAAR5, TGS1, TLN1, TNRC6B, TRAF6, TRAPPC2L, TRIB3, UBA52, ZNF230

Column: pcbi.1004765.s016.xlsx-A_Reactome_gene_lists-Unnamed_298
Genes (44): CA7, CCR10, FXN, GNAL, HNRNPUL1, HPGD, HSP90B1, ITGA2B, LPAR5, LRP8, MYD88, NRTN, NUP43, NUP54, OPRM1, OR5AC2, PPP1CC, PRKAR2B, PRKCE, PRKCQ, PSMD7, RAB1A, RASA1, RASGRP3, RHOBTB1, RNF2, RPS6KB2, SPTB, SPTBN4, SPTBN5, SRC, SYNGAP1, TAAR6, TEK, TKFC, TMEM216, TNRC6A, TNRC6C, TRAPPC3, TSC2, TYK2, UBA52, UBB, ZNF233

Column: pcbi.1004765.s016.xlsx-A_Reactome_gene_lists-Unnamed_299
Genes (45): CA9, CARMIL1, CCR2, DAPP1, GALNT1, GNAO1, HPGDS, HSP90AA1, ICAM2, ITGA5, LPAR6, MYO18A, NTN1, NUP50, NUP62, OR5AK2, OXER1, PPP1R12A, PRKCG, PROK1, PSMD8, RAB11A, RAB1B, RASA2, RASGRP4, RHOBTB2, RPA1, SEH1L, SH3GL2, SHC1, SPTBN1, SPTBN5, SRC, SYNGAP1, TAAR8, TEK, THEM4, TMEM67, TNRC6B, TRAPPC4, TRAT1, UBA52, UBB, UBC, ZNF234

Column: pcbi.1004765.s016.xlsx-A_Reactome_gene_lists-Unnamed_300
Genes (43): CACNA1A, CCR3, DCTN1, GALNT10, GNAQ, HSD11B1, HSPA1A, ICAM3, ITGA9, LTB4R, LYN, NTN4, NUP54, NUP85, OXGR1, PPP1R12B, PRKCI, PROK2, PSMD9, RAB11FIP2, RAD21, RASA3, RBX1, RHOC, RPA2, SH3KBP1, SHC2, SKP1, SPTBN2, SRC, SYNGAP1, TAAR9, TEK, THEM4, TLN1, TNPO1, TNRC6C, TRAPPC5, TRIB3, UBB, UBC, VCL, ZNF235

Column: pcbi.1004765.s016.xlsx-A_Reactome_gene_lists-Unnamed_301
Genes (47): CACNA1C, CCR4, DCTN2, GALNT11, GNAS, HSD11B2, HSPA8, IFI16, IFT54, ITGAV, LTB4R2, MAFF, NAPEPLD, NUMB, NUP62, NUP88, OR5AL1, OXT, PPP2CA, PROKR1, PSEN2, PSME1, RAD52, RAE1, RASA4, RHOD, RICTOR, RPA3, SHC1, SHC3, SLC25A4, SPTBN4, STAT1, STUB1, SYNGAP1, TAC1, TEK, THEM4, TLN1, TNRC6A, TRAPPC6A, TRAT1, TSC2, UBC, VAV1, VWF, ZNF248

Column: pcbi.1004765.s016.xlsx-A_Reactome_gene_lists-Unnamed_302
Genes (48): CACNA1D, CCR5, DCTN3, GALNT12, GNAT1, HSD17B1, HSPB1, IFIH1, ITGB1, MAFG, MC1R, NCAN, NUP85, NUP93, OR5AN1, OXTR, PAK1, PPP2CB, PROKR2, PSENEN, PSME2, RAE1, RAF1, RASAL1, RHOF, RPS19BP1, RPS27A, SHC2, SIGLEC14, SLC25A5, SPTBN5, STAT3, SYNGAP1, TAC3, TEK, THEM4, TLN1, TNRC6A, TNRC6B, TRAPPC6B, TRIB3, TRIP11, UBA52, UBE2N, VAV1, VAV2, WDR83, ZNF25

Column: pcbi.1004765.s016.xlsx-A_Reactome_gene_lists-Unnamed_303
Genes (46): CACNA1E, CCR6, DCTN4, GALNT13, GNAT2, HSD17B11, IARS1, IFNA1, ITGB3, MAFK, MC2R, NCBP1, NUP88, NUP98, OR5AP2, P2RY1, PAK2, PPP2R1A, PSMA1, PSME3, RANBP2, RASAL2, RHOG, RPS27A, RPS6KB2, SHC3, SIGLEC15, SLC25A6, SRC, STAT5A, TACR1, TEK, THEM4, TLN1, TNRC6B, TNRC6C, TRAPPC9, TRIB3, TSC2, TSFM, UBB, UBE2V1, VAV3, VCL, YWHAB, ZNF250

Column: pcbi.1004765.s016.xlsx-A_Reactome_gene_lists-Unnamed_304
Genes (45): CACNA2D2, CCR7, DCTN5, GALNT14, GNAT3, HSD17B12, IARS2, IFNA10, ITSN1, MAG, MC3R, NCBP2, NUP58, NUP93, OR5AR1, P2RY10, PAK3, PPP2R1B, PSMA2, PSME4, RASAL3, RFT1, RHAG, RHOH, RPS6KA1, SHC1, SIGLEC16, SNAP25, SOS1, STAT5B, SYK, TACR2, THEM4, TLN1, TNRC6A, TNRC6C, TRAT1, TSG101, TTBK2, UBA52, UBC, VAV1, VCL, VWF, ZNF253

Column: pcbi.1004765.s016.xlsx-A_Reactome_gene_lists-Unnamed_305
Genes (46): CACNB2, CCR8, DCTN6, GALNT15, GNAZ, HSD17B3, IFNA14, IGF2, IKBKB, JAK1, MAPK1, MC4R, NCOR1, NUP42, NUP98, OR5AS1, P2RY11, PAK4, PPP2R2A, PSMA3, PSMF1, RASGEF1A, RHBG, RHOJ, RING1, RPS6KA2, SHC2, SIRPB1, SPRED1, SSRP1, STAT6, SYNGAP1, TACR3, TLN1, TNRC6A, TNRC6B, TRAT1, TRIB3, TTC21B, TXNDC5, UBB, VAV1, VCL, VEGFA, WDR83, ZNF254

Column: pcbi.1004765.s016.xlsx-A_Reactome_gene_lists-Unnamed_306
Genes (45): CACNB3, CCR9, DDOST, GALNT16, GNB1, HSD17B4, IFNA16, IFT56, IGF2BP1, IKBKG, JAK2, MAPK14, MC5R, NCOR2, NUP58, ODF2, OR5AU1, P2RY12, PAK6, PPP2R2D, PSMA4, PTEN, RASGRF1, RHCG, RHOQ, RNF168, RPS6KA3, SHC3, SOS1, SPRED2, STX1A, SYNGAP1, TBXA2R, TEK, TNRC6A, TNRC6B, TNRC6C, TRIB3, TSC2, UBA52, UBC, VCL, VWF, YES1, ZNF256

Column: pcbi.1004765.s016.xlsx-A_Reactome_gene_lists-Unnamed_307
Genes (46): CAD, CCRL2, DDX41, GALNT18, GNB2, HSD17B7, IFNA17, IFT70A, IGF2BP2, INPP5D, JAK3, MAPK3, MCF2, NCSTN, NUP42, OFD1, OR5B12, P2RY13, PAK5, PPP2R3B, PSMA5, PTK2, RASGRF2, RHOT1, RNASEL, RNF2, RPTOR, SOS1, SPRED1, SPRED3, STX1B, TEK, THEM4, TNRC6B, TNRC6C, TRAT1, TRH, TSC2, UBA52, UBB, VAV1, VWF, WASF1, WDR83, YWHAB, ZNF257

Column: pcbi.1004765.s016.xlsx-A_Reactome_gene_lists-Unnamed_308
Genes (45): CALM1, CD19, GALNT2, GNB3, HSD3B1, IFNA2, IGF2BP3, IRS1, KALRN, MCF2L, MERTK, NEDD4L, OAS1, OIP5, OR5B17, P2RY14, PAQR3, PPP2R5A, PSMA6, PTPN11, RASGRP1, RHOT2, RIGI, RPA1, RPS27A, RRAGA, SPP1, SPRED2, SPRY1, SUPT16H, THEM4, TLN1, TNRC6C, TRAT1, TRHR, TRIB3, UBA52, UBB, UBC, VAV2, VCL, WASF2, WDR83, YES1, ZNF26
